Paper: PMC9024375
Gene lists read by software from the paper's tables and supplementary files (Rummagene). Names were converted to human gene symbols, whatever the organism studied; row order is not kept.

Column: main.nxml--Target_genes
Caption: as sorafenib-related pathways and potential targets for sorafenib combination therapies (Fig. 4B and Supplementary **Table 1**)  List of known targets and modalities of the sorafenib combination HCC therapiesHK2CD24PCNADNMT1E2F1LOXAKR1B10FOXO1SLC27A5SLCO1B3ARTXNIPHGFPCK1HTATIP2CCNB1TXNRD1AURKBCDK4
Genes (19): LOX HK2 HTATIP2 DNMT1 PCK1 TXNRD1 AURKB TXNIP SLC27A5 PCNA CCNB1 AR SLCO1B3 E2F1 FOXO1 CDK4 AKR1B10 CD24 HGF

Column: mmc2.xlsx-Supplementary_Table_3-Unnamed_1; mmc2.xlsx-Supplementary_Table_4-Unnamed_1; mmc2.xlsx-Supplementary_Table_8-Unnamed_1
Caption: Supplementary data 2
Genes (662): CYP2F1 CENPA AP3B1 QDPR CTHRC1 MYH2 PGM1 SLC22A25 EVA1A TAGLN2 SLC17A8 N4BP2L1 DARS2 XPO5 DAO DHRS1 MEP1A GARS1 SMC4 KYNU SAMD15 PCCB CDCA8 GRAMD1C CDCA7L ZNF385B MAOB ANXA2 STMN1 SLCO2B1 CFH TNFRSF11B ADAM18 HSD17B6 RRM2 GALNTL5 ANKRD24 H2AZ1 ZWINT S100A10 CSRNP1 F11 KLKB1 KNTC1 SLC22A1 AR KLF2 FAS ATOSA CDK1 ELOC GBA1 CYP3A7 ANXA5 C1R KLF9 F13B PROZ GOT2 DLGAP5 GAS2L3 OOSP2 MAD2L1 GNA14 A1BG HOGA1 NCAPG2 TPX2 CTSV SELP RFC4 HJURP SPON2 CD302 JPT1 FAM216A ITIH1 CCT3 TRIP13 PAIP2B MSTO1 ASAP2 ESPL1 SRXN1 ZNF623 MCEE CDC45 PSRC1 CENPM BHMT2 IQGAP2 GCDH FAM180A PLPP2 C1S ANO10 STK39 NR1H4 ACAT1 TUFT1 SLC6A16 MKI67 DNAJC9 RTP3 DNMT1 DBN1 ASPA NUF2 PRIM1 CCNB1 CRYL1 CENPI UGT2B15 H2AX POLR3C CBX1 OR8B2 KIF20A FNBP1L KIF15 IQGAP3 ALDH4A1 PPP1R3B SLC1A2 MTARC2 KIF23 RHNO1 CTSA KIF2A FAT2 C8A CYP27A1 CES5A KIF4A GRHPR BARD1 SORD SPATA6L CENPW RAD54L XPOT CENPQ SLC7A11 RGCC CCNB2 PSPH CISH MPP4 CTXN3 TPD52L1 FAM227B FGA LAPTM4B ANLN DAW1 CDK4 UAP1L1 RCAN1 HAO1 DDTL CYP8B1 NDRG1 SPATA31A3 PRSS37 ACADS SLCO1B3 ATP1A1 MID1 ADI1 FBP1 CLIC1 OR13C8 TNP2 AGXT CDC7 GDPD1 TXNRD1 NUP205 GOLT1B OIP5 WDR76 KPNA2 TKT MCM3 NAT2 SPC25 SESTD1 RNF152 ZC2HC1A ASNS CD34 BAAT SELENBP1 ATP6V1C1 ENO1 CYP2D6 GFRA1 PCK1 C6 MTFR2 FANCI ENAH NDC80 SLC9D1 RUSC1 KNSTRN LRRC42 APOH EEF1E1 SOAT2 TMEM237 LDHD DMRT2 CDCA5 SLC2A2 RBM12B SLC26A2 ACSL1 HLTF CREG2 CEP55 CLEC4F LOX CDC37L1 ETFDH LCAT ALAS1 STIL HLF FEN1 AKR1B10 ORC6 RNFT2 IGF1 CGREF1 HSP90AB1 RRAGD NRAS CENPF NDRG2 ZBTB41 ACY1 MCM5 TEK EPDR1 NCAPD2 TOMM40L ARRDC4 CCDC34 CA3 FIGNL1 SLC39A10 ADRA1A ESCO2 GSTZ1 SLC27A5 ACSM3 POLQ EZH2 FOXR1 ACADSB ANGPTL3 ELOVL3 F7 FTCD TRIM47 SACK1D MTHFD1 PLG RAD51AP1 TUT7 LEAP2 RRP15 PRR11 KIF11 HGF CENPK NUDCD1 FLVCR1 VBP1 AKR1B15 EPO LRP11 CPN2 HILPDA CDCA2 ASGR1 DSCC1 IVD ASF1B ACADVL MAT1A DEPDC1B MRGBP AGMO DGAT2 MMS22L GABARAPL1 SALL4 CYB5A COBLL1 ASPH CAT PLK4 GINS1 MCM2 ACACB SPRYD4 TGFBR3 HGFAC SPP1 MGMT UGDH C1RL GABRA4 SEMA6A PSMA8 CKAP2L ZNF532 CSRP3 ABCA9 RRM1 CD209 NEIL3 FOXO1 GLMP ECI2 AOX1 SQSTM1 CHST9 PIPOX PECR MACIR ASPM CENPL LIPC ECHS1 MACROD1 LGALS3 ANKRD30B CHML ACOT12 CIMIP6 CKS2 OTC PDE2A MMP20 PLPP3 PANK1 HTATIP2 CYP3A5 YWHAH PTGS1 MSH2 HELLS ADH4 CD69 KIF18A RACGAP1 RBM46 MCM4 SLC35G2 ARPC5 TRIM6 SLC25A25 SEC14L2 INHBC HRG FMN2 PLK1 PON1 CFHR4 ITGA5 PBLD STRIP2 SKA1 SARDH WASHC5 PBK E2F1 HMGCS2 SAE1 TMEM65 CUX2 MYO1B EHD4 BLM ILF2 SMC2 SYDE2 TFR2 COPA SPATA31A5 TAPT1 SPA17 GADD45G KDM8 TRIM16 TUBA1C DNASE1L3 FGG DCAF13 G6PC1 TMEM131L CYB5D2 NCAPG DCK CTTNBP2 CHP1 MTARC1 OSBPL3 ESR1 PDSS1 COXFA4L3 ANO1 B4GALT3 ROBO1 SLC6A13 TXNIP ALDOB ASAP1 DTL ADH6 ASGR2 MASP2 PCLAF KIF20B FMO3 EPS8L3 BTG3 DPYS SCP2 ITPR3 MPDZ LPA FAM194C AGXT2 SPIN4 PTGFRN CYP2C8 CD109 EMCN PCSK9 SLC17A2 HAGH SLC38A4 E2F2 GABRB2 B4GALT6 INSIG1 OR7A5 FLT3 ARHGAP11A BZW2 LRP12 INAVA SUCLG2 EPHX2 SNRPB SGO1 DBF4 TUBA1B EPB41L4B TREML4 NEK2 BICC1 GMFB CDC25B NMRK1 CHAF1B ST3GAL6 CDC20 TTC36 S100A11 ADK CDT1 PLA2G7 NQO1 CDKN2B ALDH2 LAMB1 C8B BAG2 TACC3 ABCA6 ALDOA TTK FOXM1 MASTL G6PD FERMT2 SKA3 IFNB1 QRFPR CYP4V2 AURKB ENG MAPRE1 MEX3A GSDME UBE2C NT5DC2 TOP2A TMEM106C TPM4 KIF18B PROC PGD APOC4 ACKR5 MTHFD1L CHD1L ACSM2A SLCO1B1 MAMDC4 CDKN3 SF3B4 DDIAS SCAMP3 CBR4 MARCKS ACOT9 LPCAT1 MPZL1 HIBADH RDH16 CENPH GAL3ST3 BUB1 PCNA PEX11G LDLR IGF2BP3 SERPING1 GLA MCM6 PRMT3 FABP5 GPR146 SPDL1 CBFA2T3 PAQR4 GRM8 CCNE2 NUSAP1 CDC6 CKLF GTSE1 FBXO5 TYMS KHDC4 EME1 CTSO PAH RCL1 DUSP9 ACSM2B RGL1 SOCS2 CENPE TBC1D31 UHRF1 PRC1 CD24 NUP155 HMMR DMGDH SHCBP1 TMEM185B RNASEH2A AGO2 CIDEB CHEK1 LCN6 MAL2 CIP2A ABAT AKR1D1 NCAPH TCEAL9 GABRB1 CPS1 MASP1 COMT RGN CFC1B VPS45 TRIM59 BUB1B DTYMK STARD5 RND1 TMPRSS6 HK2 SGO2 UPB1 GNE PARPBP EIF5A2 CFHR3 CYP2C9 ARHGEF2 DDT UBE2T RADX CFHR1 VSIG4 TPRG1 HMGB2 TTC39C PIGU RNASE4 TAT C14orf39 SLC38A3 PLP2 LHPP CDC25C KIFC1 TROAP ECT2 SPATS2 RAD21 MELK PFKP EPRS1 RNF144A CDCA3 GARIN2 SOX4 RIT1 TMEM220 PEBP1 GYS2 BOP1 GORAB NUP37 ARHGEF26 ETFRF1 NUP62 SULT2A1 CSTB GLYAT TTF2 DCAF8L1 CLYBL POLA1 KIF2C RCC2 ZNF217 CKAP2 MSRA ALDH8A1 SLC25A15 VRK1 STC2 EXO1 CFHR2 CDO1 ACBD4 EFCAB7 PTPRB

Column: mmc2.xlsx-Supplementary_Table_3-Unnamed_2; mmc2.xlsx-Supplementary_Table_4-Unnamed_2
Caption: Supplementary data 2
Genes (660): NEIL3 PCCB RGL1 CFHR4 CIDEB CDC37L1 MKI67 SPATA31A3 ECT2 MSRA SLC22A1 UAP1L1 CYP8B1 DPYS AGMO IGF2BP3 IQGAP2 MASTL PCLAF KPNA2 STMN1 ZC2HC1A CEP55 ACOT12 ITPR3 MSTO1 RNASE4 HIBADH CDCA5 C8A SMC4 PDE2A G6PC1 SLC1A2 BUB1B RND1 CHEK1 MRGBP ZNF385B HLF CCT3 RACGAP1 STIL OSBPL3 DTYMK C6 ARHGEF26 LDHD PDSS1 MTHFD1L DNASE1L3 SLCO1B3 RGCC EPS8L3 CYP27A1 C1RL PBK ATP1A1 PROZ GBA1 F11 NUF2 AURKB MAOB PLP2 GABRA4 UGT1A5 DDT GNE SALL4 SAMD15 TROAP SOAT2 CIMIP6 ACADS CDCA3 IFNB1 ALDOB ROBO1 MCM5 POLR3C TKT GOT2 ADAM18 ASPH ZNF217 SELENBP1 IGF1 ANKRD30B FAM216A SLC25A15 PBLD HOGA1 COPA KIF20B ASGR2 GRAMD1C EMCN EHD4 TRIM59 F7 RHNO1 PANK1 TXNRD1 HTATIP2 TPM4 FAS TYMS EPO PSRC1 STARD5 RRP15 ARHGEF2 FMO3 CLYBL SARDH EPDR1 ASGR1 FMN2 GSDME PSMA8 UGT2B15 SLC39A10 ACSM3 CYP2D6 PCSK9 SAE1 TTC36 NUP205 ITIH1 SLC17A8 NDRG1 OR8B2 DCAF13 FBP1 SPC25 MPP4 CENPI CHML EPHX2 SCAMP3 FBXO5 S100A10 STK39 MGMT TTK CENPQ TMPRSS6 UHRF1 ENO1 VPS45 LRP12 ARRDC4 CHP1 DCAF8L1 ALDH8A1 OIP5 CDC25C PLK4 ASAP2 F13B EIF5A2 TOMM40L ACSM2A DMGDH CENPL ECI2 FOXM1 CTSV NCAPG2 PPP1R3B CD302 ALDH2 SESTD1 PON1 GABRB2 ASAP1 VSIG4 KHDC4 TMEM106C BICC1 KIF11 PECR PRR11 CD24 RCAN1 CFHR2 SLC35G2 CUX2 G6PD NUP62 CYP3A7 TEK ENAH FOXO1 C1S HSD17B6 SLC22A25 CDCA7L ARHGAP11A RAD51AP1 HJURP PRIM1 KLF9 SELP ANKRD24 MMP20 PIPOX ADK ASNS PTGS1 CYP2C8 CAT SMC2 CCDC34 KNSTRN SPDL1 STRIP2 GARIN2 LHPP NDRG2 LIPC ILF2 CDKN2B SLC6A16 TBC1D31 CENPE KIF15 ANO1 SEC14L2 NUP155 ASPA DCK SQSTM1 DBF4 TPD52L1 DLGAP5 PGD COMT SACK1D DNMT1 E2F2 ACY1 COXFA4L3 BARD1 ANLN NCAPH OOSP2 GTSE1 TRIM6 BTG3 HGF SUCLG2 PAQR4 GLMP NCAPD2 TNFRSF11B RRM1 MELK STC2 NDC80 KYNU GRHPR SPON2 CLEC4F DDIAS NT5DC2 LRRC42 APOH QDPR MYO1B MTHFD1 KIF4A ABAT CD109 FANCI CBR4 MCM6 TUFT1 TAPT1 C1R XPO5 RNF144A CD209 BAG2 CGREF1 HLTF ACACB GABRB1 ZWINT CPS1 GLYAT NEK2 CDK4 TTC39C ZNF623 CFHR1 PCNA C8B AGO2 HGFAC ELOVL3 GYS2 KNTC1 APOC4 EPRS1 CDC45 MPDZ FGG PTGFRN RBM12B LAMB1 ZBTB41 MTFR2 EXO1 CFH LEAP2 UGDH ITGA5 GDPD1 AKR1B15 CYP2F1 MAL2 MAD2L1 S100A11 MEP1A DDTL INHBC SF3B4 TPRG1 FAM227B TXNIP SPATS2 CDC25B GMFB CHD1L SPATA31A5 LPCAT1 SYDE2 ASF1B NAT2 UPB1 PARPBP TAGLN2 MMS22L MASP1 CKS2 CKAP2L EFCAB7 CD34 CYB5D2 ANO10 ACADSB CENPH PTPRB HSP90AB1 CDCA2 SHCBP1 PCK1 CYP4V2 MSH2 NUSAP1 CES5A FGA CDK1 GOLT1B SKA1 FNBP1L CHST9 ADH4 PROC NMRK1 SORD CTHRC1 SPRYD4 XPOT ADH6 B4GALT3 CHAF1B RFC4 SLC9D1 RRAGD CDC6 FERMT2 HMMR ACBD4 SLC25A25 MPZL1 FOXR1 CIP2A RUSC1 DTL DARS2 CBX1 MCM3 PLK1 LGALS3 FLT3 ACKR5 CRYL1 EPB41L4B NUDCD1 SERPING1 ALDOA CDC20 CKLF NUP37 KIF18B SLC6A13 NQO1 CENPM HMGCS2 CENPW ADI1 OR13C8 LRP11 SLC26A2 TMEM131L CFC1B TUBA1C CENPF OR7A5 LDLR BLM MAT1A LCN6 ATP6V1C1 GFRA1 HK2 FIGNL1 RGN CCNB1 CDO1 PFKP TRIM16 RTP3 WDR76 YWHAH CDKN3 PRMT3 NRAS KDM8 CISH RAD54L AR FLVCR1 IQGAP3 PEX11G ORC6 INSIG1 RIT1 TCEAL9 TREML4 SULT2A1 KIF2A ETFDH GABARAPL1 LPA WASHC5 LOX FAM194C CSTB CLIC1 SOCS2 TMEM65 EZH2 GRM8 CENPA EME1 RDH16 SCP2 RRM2 HMGB2 TFR2 SLCO2B1 PIGU MASP2 TTF2 EVA1A PLA2G7 CFHR3 ACADVL TUT7 INAVA PSPH MACROD1 ACSL1 ABCA9 SGO1 DUSP9 GCDH PAH FAT2 FAM180A TRIP13 OTC CA3 GLA C14orf39 ALDH4A1 CCNB2 CKAP2 CYP2C9 PLPP3 BUB1 EEF1E1 NCAPG SLC7A11 E2F1 KIF2C PRSS37 MTARC2 AOX1 SLCO1B1 KLKB1 KIFC1 HELLS DAW1 RBM46 ACSM2B RADX SLC38A3 H2AZ1 MCEE RNASEH2A PRC1 SOX4 BOP1 ANXA5 RAD21 ADRA1A ANXA2 DMRT2 HILPDA MYH2 CTXN3 ENG GORAB LCAT VBP1 PGM1 MARCKS SPIN4 TGFBR3 HAGH N4BP2L1 TNP2 AGXT QRFPR B4GALT6 MACIR POLQ PAIP2B HRG GALNTL5 GPR146 ESCO2 ARPC5 RCL1 HAO1 MCM4 FEN1 GAL3ST3 A1BG ETFRF1 POLA1 SEMA6A BZW2 ESPL1 ELOC CDT1 TMEM220 KLF2 CPN2 TUBA1B ZNF532 CTSO KIF20A MID1 SGO2 ACAT1 ALAS1 VRK1 TMEM185B GNA14 KIF18A GSTZ1 CSRNP1 SNRPB DAO ST3GAL6 UBE2C TOP2A BAAT DSCC1 ESR1 RNFT2 MCM2 CBFA2T3 ANGPTL3 NR1H4 DEPDC1B DHRS1 CYB5A AP3B1 JPT1 SRXN1 SLC2A2 TMEM237 CTSA SPA17 PEBP1 RNF152 ACOT9 IVD MAPRE1 CCNE2 CDC7 LAPTM4B SKA3 AGXT2 CREG2 SPP1 SPATA6L GAS2L3 ATOSA BHMT2 H2AX MEX3A DNAJC9 PLG TPX2 FABP5 FTCD CENPK SLC17A2 CDCA8 AKR1B10 GINS1 ABCA6 MAMDC4 GADD45G PLPP2 TACC3 DGAT2 SLC38A4 CTTNBP2 COBLL1 SLC27A5 MTARC1 UBE2T TAT AKR1D1 RCC2 CD69 ASPM DBN1 ECHS1 CYP3A5 CSRP3

Column: mmc2.xlsx-Supplementary_Table_6-Unnamed_1; mmc2.xlsx-Supplementary_Table_6-Unnamed_2
Caption: Supplementary data 2
Genes (116): RACGAP1 RRM1 RAD21 FBXO5 MELK KIF2C PCNA CDCA8 MSH2 PRIM1 SMC2 CENPF CDK4 KIF15 CENPA TNP2 UBE2T BUB1B TYMS KIF18B CDC6 MCM2 ASF1B MCM3 EXO1 PBK DNMT1 TACC3 MARCKS ANLN NUSAP1 TTK NCAPD2 HELLS PEBP1 STIL POLA1 ACKR5 STMN1 HMMR NDC80 ESPL1 GOT2 H2AZ1 RNASEH2A CENPM ARHGEF2 CHEK1 ILF2 KPNA2 POLQ FEN1 H2AX CBX1 GINS1 NEK2 AURKB POLR3C EPRS1 CKS2 CDK1 RRM2 RFC4 GRM8 RAD54L DBF4 CDC20 PLK4 PRC1 DTYMK E2F2 MKI67 TROAP SMC4 DCK CDKN3 MCM5 SPC25 NUP205 CCNB2 CDC25B EZH2 TOP2A MAD2L1 HMGB2 TRIP13 CDCA3 MID1 CDC45 BARD1 KIF4A CDC7 E2F1 SNRPB HSP90AB1 PLK1 ELOVL3 UBE2C NCAPH BUB1 DLGAP5 ZWINT TPX2 MAPRE1 MCM4 DSCC1 RAD51AP1 ECT2 KIF11 VBP1 MCM6 KNTC1 CENPE KIF20B CCT3 XPOT

Column: mmc2.xlsx-Supplementary_Table_7-Unnamed_1; mmc2.xlsx-Supplementary_Table_7-Unnamed_2
Caption: Supplementary data 2
Genes (88): ITIH1 FBP1 ACADS PROC DDT FGA C8B SUCLG2 RDH16 TAT PROZ COMT LCAT CFH F13B QDPR ACSM3 SERPING1 MASP2 F11 SLC27A5 NDRG2 NR1H4 HMGCS2 HAO1 CTSO KYNU HSD17B6 GRHPR SLC22A1 H2AZ1 S100A10 PECR RGN ACSL1 C8A ACADVL FGG TKT SCP2 ESR1 FMO3 PEX11G PIPOX LEAP2 ALDOA AGXT CYP27A1 MEP1A C1R HRG ALDH2 DHRS1 AOX1 ALAS1 KLKB1 MCEE UPB1 ALDH8A1 MTHFD1 EPHX2 CAT ABCA9 G6PC1 PLG ABCA6 GCDH NQO1 UGDH ECHS1 CD302 IGF1 SOAT2 C1S PGD AR HGFAC CYP8B1 GABARAPL1 CYB5A FAS GSTZ1 ANGPTL3 ETFDH AKR1D1 TMPRSS6 YWHAH CDO1

Column: mmc2.xlsx-Supplementary_Table_8-Unnamed_2
Caption: Supplementary data 2
Genes (658): GABARAPL1 PGM1 CD24 CYP27A1 OIP5 ASGR1 SQSTM1 EPO MID1 GABRB1 PRMT3 LPCAT1 NUDCD1 MASP1 ALDH8A1 NCAPG TPD52L1 FABP5 CDCA3 PDSS1 BZW2 TMEM237 ANGPTL3 CENPE MTFR2 SLC6A16 ACACB ZNF532 SPP1 ACY1 EMCN MASP2 XPOT FBP1 RDH16 PAQR4 ARPC5 PBK SPATA31A5 FBXO5 F13B TPX2 MMS22L YWHAH TKT EFCAB7 RGL1 OR13C8 CTTNBP2 DGAT2 TMEM220 GARIN2 ACSM2B CENPL SLC17A8 SLC38A4 ANXA2 RBM12B TNFRSF11B POLR3C GSTZ1 ABCA6 GADD45G ACADVL FOXM1 ATP1A1 DCAF8L1 CLEC4F RUSC1 CCNE2 FMO3 ANO10 SOAT2 FIGNL1 UGDH MEP1A AR POLA1 LOX CENPF CTSV HJURP SMC4 SNRPB CD34 IVD CTXN3 RFC4 ARHGEF2 ENAH SARDH SLC22A25 MPZL1 KLF2 MCM4 ECI2 CYB5A CDCA7L EPB41L4B SLC2A2 HRG KIF15 AKR1B15 SKA1 DBN1 FAS CHML MACIR CD69 SMC2 FAM227B CD109 SULT2A1 UAP1L1 PIPOX TXNIP ANLN JPT1 PLPP2 TPRG1 COPA PIGU POLQ CDKN3 SLC22A1 RGCC CFHR4 CCNB2 QRFPR HLTF TPM4 B4GALT3 TTC39C CES5A ITPR3 TAT RNASEH2A SLC6A13 CKS2 H2AX CYP2F1 RTP3 GYS2 MAL2 GNA14 FAT2 SAE1 NUP155 FAM216A CHEK1 SEMA6A CCT3 SPATA6L ZBTB41 SAMD15 SCP2 RND1 FOXR1 MEX3A LCN6 SLC27A5 NT5DC2 CDKN2B DTYMK RRAGD TUBA1B ATP6V1C1 SOX4 ASNS RRM2 LAMB1 ANKRD30B ANXA5 HLF PANK1 HOGA1 RNASE4 OTC SEC14L2 GORAB XPO5 HAGH KHDC4 DDIAS CTSO SESTD1 SCAMP3 SGO2 WDR76 ASPM SELENBP1 FANCI DLGAP5 SERPING1 KIF20B MELK CYB5D2 DCAF13 TAPT1 HIBADH GTSE1 ZNF217 ADAM18 LDHD STC2 GAS2L3 EIF5A2 CDC7 ACOT9 IGF2BP3 FERMT2 HGF NDRG1 BUB1B ACKR5 EEF1E1 PROZ ALDOA TMEM131L DBF4 NUF2 H2AZ1 CYP2C9 CYP3A5 LPA C8A F7 CYP2D6 EHD4 E2F2 ASGR2 DNMT1 DARS2 CPS1 TTK DSCC1 S100A11 ASAP2 ZNF385B PAIP2B CDT1 PSRC1 FMN2 SPC25 SLC25A25 ETFRF1 SELP GRAMD1C ELOVL3 RIT1 CDC25B RACGAP1 PRIM1 FTCD ARRDC4 PROC CENPM ADRA1A BOP1 EPRS1 KYNU ARHGEF26 TRIP13 TFR2 MYH2 APOC4 SPATS2 SPDL1 LAPTM4B PLK4 KLF9 FNBP1L TRIM16 CCNB1 CDK4 DNAJC9 PTGS1 NCAPG2 KIF11 NCAPH CYP4V2 ABCA9 MGMT LRP11 CSRNP1 SYDE2 KDM8 UPB1 CDO1 PBLD ECHS1 EXO1 NRAS MAT1A CIP2A ADH4 ACOT12 GFRA1 G6PC1 CKAP2L AGO2 FGA DEPDC1B CIMIP6 CDC20 NQO1 SPRYD4 E2F1 EPS8L3 CFC1B ACSM3 SLC1A2 SGO1 SLC9D1 AGXT2 C6 GRHPR MAMDC4 CRYL1 STK39 S100A10 MPP4 CHP1 PLK1 MCM5 SORD MPDZ RNF152 CENPI HMGCS2 OR8B2 IFNB1 CKAP2 TOMM40L OR7A5 TMPRSS6 PEBP1 APOH LEAP2 CSTB DCK ACSM2A RRM1 NMRK1 NCAPD2 ST3GAL6 ZC2HC1A FGG NDRG2 MASTL PRC1 MCEE DDT GOLT1B CLIC1 ESCO2 AP3B1 ALAS1 PECR RGN HSP90AB1 HMMR MCM2 GCDH CLYBL PSPH CD302 MSH2 OOSP2 PEX11G DMRT2 CSRP3 TEK GLMP AKR1B10 KIFC1 CA3 EPHX2 TROAP TNP2 DHRS1 CDC37L1 PCSK9 RHNO1 NDC80 EVA1A DNASE1L3 HTATIP2 MAD2L1 ILF2 INHBC TYMS KNSTRN RAD21 GBA1 AGMO IGF1 ATOSA ASPH MRGBP ANO1 CGREF1 LHPP CENPK ANKRD24 DPYS MKI67 ARHGAP11A ZWINT PCK1 PSMA8 GABRA4 MCM6 G6PD TXNRD1 ADH6 CENPA ESPL1 ESR1 VBP1 ACAT1 PLP2 FEN1 GNE HSD17B6 INAVA LCAT LRP12 ASF1B ORC6 DUSP9 RNFT2 CYP2C8 TRIM59 AKR1D1 QDPR HK2 F11 CENPQ ENO1 GDPD1 GRM8 CHAF1B C1RL MMP20 ACSL1 CCDC34 HMGB2 KIF18A RCL1 KLKB1 TCEAL9 ACADS PLA2G7 TACC3 KIF20A ZNF623 CDCA2 CFHR1 CBR4 BUB1 B4GALT6 SLCO1B3 CPN2 BTG3 COBLL1 CTHRC1 CREG2 CISH UBE2T CFH TMEM185B PTPRB OSBPL3 UGT2B15 CAT RAD51AP1 GINS1 PCNA GALNTL5 STMN1 NEK2 ALDOB HILPDA MACROD1 SPA17 PDE2A PTGFRN CDCA5 EPDR1 CD209 MTHFD1L IQGAP3 CUX2 GAL3ST3 NUSAP1 PLPP3 CKLF BAG2 GSDME KIF2A SRXN1 ETFDH TMEM106C VSIG4 CENPW KIF18B LGALS3 ASPA TUFT1 EME1 CHST9 STRIP2 CDC45 NAT2 DAO ADI1 SALL4 FLT3 C14orf39 TUT7 FLVCR1 MAOB NEIL3 ASAP1 LDLR PARPBP SLC17A2 CYP3A7 CDK1 RCAN1 CDCA8 VRK1 AURKB GPR146 NUP62 RCC2 CBFA2T3 CYP8B1 TGFBR3 MSTO1 TREML4 WASHC5 PGD PRSS37 BLM SLC7A11 TUBA1C BAAT DMGDH KIF2C SLC25A15 MTHFD1 PLG SLCO2B1 SLC26A2 TMEM65 ENG TBC1D31 MAPRE1 ALDH4A1 PRR11 COXFA4L3 ALDH2 SPON2 TAGLN2 AGXT HAO1 SLCO1B1 TOP2A SPIN4 KNTC1 SF3B4 C1R CDC6 MSRA ADK NR1H4 COMT NUP37 DAW1 GABRB2 RADX ACBD4 KPNA2 FAM194C ELOC CBX1 NUP205 C8B C1S MYO1B PPP1R3B HGFAC VPS45 A1BG SKA3 TTF2 PON1 GLYAT KIF4A TTC36 DDTL RBM46 GLA STIL FAM180A ACADSB IQGAP2 ECT2 MARCKS SLC38A3 INSIG1 AOX1 BARD1 CFHR3 DTL BICC1 CDC25C PCLAF PCCB HELLS LIPC CENPH SLC35G2 RNF144A SOCS2 EZH2 GMFB RRP15 UBE2C ABAT BHMT2 N4BP2L1 LRRC42 ITGA5 ITIH1 CTSA UGT1A5 CFHR2 MCM3 SHCBP1 CHD1L CEP55 GOT2 FOXO1 ROBO1 STARD5 CIDEB TRIM6 SUCLG2 UHRF1 SPATA31A3 RAD54L PFKP SLC39A10 SACK1D PAH

Column: mmc2.xlsx-Supplementary_Table_9-Unnamed_1
Caption: Supplementary data 2
Genes (205): MEP1A DLGAP5 EHD4 POLA1 CD24 BUB1 NCAPG2 ZNF532 TAGLN2 TOP2A EZH2 KIF18A EPRS1 STC2 KIF23 KHDC4 LRP12 SRXN1 RUSC1 CHAF1B PRMT3 ENO1 FOXM1 CKAP2L FNBP1L SPDL1 CENPQ UHRF1 PTGFRN RRP15 PSPH MCM4 KIF20A ANLN MMS22L KIF20B RHNO1 FLVCR1 SLC9D1 KIF18B PARPBP SGO1 CHD1L GMFB CENPL GDPD1 KIF15 LOX ECT2 TBC1D31 DDIAS GTSE1 MCM2 STRIP2 ANO10 NT5DC2 UAP1L1 PLK1 TPX2 ITPR3 G6PD TRIM59 ENAH POLQ MCM6 HMMR AKR1B10 MEX3A DARS2 PRIM1 FIGNL1 CDC6 HILPDA GBA1 IQGAP3 BUB1B CENPI E2F1 PCSK9 ASPH MSH2 TTK KIF11 PCLAF SESTD1 PRC1 RAD51AP1 MPZL1 RBM12B NUF2 PBK SCAMP3 CHML XPOT ARHGEF2 ZWINT PDSS1 VPS45 CENPF HJURP TACC3 ZNF217 XPO5 HK2 MELK TRIM6 EEF1E1 RADX DTL CDCA8 BICC1 KNTC1 CKAP2 RRM2 SALL4 SLC39A10 PLA2G7 NRAS ATP1A1 TMEM237 HLTF CSTB NUP205 PRR11 LRP11 NUSAP1 MACIR EFCAB7 EXO1 EPS8L3 PCNA DBF4 SPIN4 SGO2 CENPE SMC4 NCAPG GAS2L3 COXFA4L3 CCNE2 GOLT1B OSBPL3 CIP2A PAQR4 DCK CD109 CDC7 NUP62 CDCA2 RFC4 RRM1 ANXA5 MAD2L1 TRIM47 FEN1 STIL ESCO2 ROBO1 MSTO1 CDCA7L COPA AP3B1 SOX4 GLMP ZBTB41 RIT1 GINS1 CDK1 SPATS2 ARHGAP11A RRAGD SF3B4 HMGB2 MKI67 TPM4 ARPC5 STK39 CDKN2B TOMM40L BARD1 GORAB SMC2 KIF2A ASPM NUP155 NEIL3 LPCAT1 EIF5A2 ILF2 RNFT2 FBXO5 CENPK KIFC1 DNMT1 PGD DNAJC9 B4GALT3 SKA3 ITGA5 MASTL CCT3 MCM3 BLM WDR76 SPA17

Column: mmc2.xlsx-Supplementary_Table_9-Unnamed_2
Caption: Supplementary data 2
Genes (203): SGO1 GAS2L3 KIF2A HILPDA STK39 BUB1 ZNF532 EPRS1 ANO10 B4GALT3 TBC1D31 MACIR MMS22L DCK CDCA2 CDC7 ITGA5 NUF2 LRP12 MEP1A GDPD1 CCT3 HJURP GMFB ZNF217 UHRF1 FEN1 CHD1L SMC4 CDK1 LRP11 KIF20A NRAS POLA1 ZBTB41 SPIN4 EZH2 PCSK9 GORAB KIF20B PDSS1 TPX2 KIF18A MKI67 CCNE2 RIT1 ARHGEF2 GBA1 BLM ASPH CENPQ PRC1 AKR1B10 CD109 NUP155 ZWINT PTGFRN POLQ CKAP2 NCAPG2 TPM4 CDCA7L CENPF MAD2L1 LPCAT1 PLA2G7 ARHGAP11A FIGNL1 MELK STC2 RBM12B MEX3A KNTC1 PGD HK2 BUB1B RNFT2 EIF5A2 RUSC1 CENPI CHAF1B GTSE1 SESTD1 NEIL3 FOXM1 COXFA4L3 EEF1E1 CSTB SCAMP3 RHNO1 ASPM CENPK ROBO1 G6PD RFC4 KIFC1 MCM6 ENAH WDR76 PCLAF PARPBP UAP1L1 SLC9D1 SLC39A10 EFCAB7 XPO5 PRR11 E2F1 GLMP SOX4 MSTO1 MCM2 AP3B1 ATP1A1 SMC2 SPATS2 RRP15 CDKN2B TTK CKAP2L BARD1 DDIAS VPS45 HMMR TRIM59 ILF2 SPDL1 CIP2A STRIP2 EXO1 CDCA8 MASTL NCAPG RRM2 TRIM6 ANXA5 LOX MCM3 EPS8L3 KHDC4 TMEM237 KIF15 DNMT1 DBF4 CD24 SGO2 CHML KIF18B SF3B4 OSBPL3 PBK GINS1 EHD4 ESCO2 PCNA CENPL XPOT PRMT3 RAD51AP1 ANLN DLGAP5 ITPR3 NUP62 RRAGD FBXO5 TACC3 DTL CDC6 SPA17 STIL NT5DC2 BICC1 ENO1 PAQR4 NUP205 PLK1 CENPE SKA3 IQGAP3 MCM4 PRIM1 DARS2 SALL4 NUSAP1 RADX HMGB2 TOP2A ECT2 GOLT1B TOMM40L HLTF RRM1 DNAJC9 SRXN1 PSPH KIF11 ARPC5 COPA FLVCR1 FNBP1L TAGLN2 MSH2 MPZL1

Column: mmc2.xlsx-Supplementary_Table_9-Unnamed_3; mmc2.xlsx-Supplementary_Table_9-Unnamed_4
Caption: Supplementary data 2
Genes (116): MAMDC4 GNE TTC39C GYS2 ACACB CTXN3 TGFBR3 DMRT2 UPB1 SLC38A4 AGMO ANO1 RNF152 PTGS1 SAMD15 ARRDC4 INSIG1 ACADS AR TAPT1 C8B GARIN2 CSRNP1 CD209 KDM8 HGFAC ABCA6 GALNTL5 ELOVL3 C1S FTCD PLPP3 STARD5 PLG DAO FAM227B ALDOB ABAT PPP1R3B FGA ATOSA OR8B2 SPATA6L ASGR2 CFH GRAMD1C C1RL ALDH2 KYNU SLC25A15 ADK CYP3A5 GRM8 UGT2B15 IQGAP2 SLC22A1 CBR4 ARHGEF26 LDLR MASP1 SCP2 CDC37L1 HGF ACSL1 PBLD C8A SLC38A3 PAIP2B PCK1 TMPRSS6 CTSO F7 PANK1 TNP2 SERPING1 NMRK1 EPO RCL1 INHBC IGF1 GPR146 NR1H4 SUCLG2 DGAT2 ANKRD24 TXNIP G6PC1 SLC25A25 PON1 ASPA AKR1D1 HRG ETFDH MTARC1 LPA TFR2 CPN2 CISH CPS1 SYDE2 TMEM131L CYP2C8 C6 CYP4V2 TAT ALDH4A1 CD302 KLF9 SLC17A2 ADRA1A F11 EVA1A SARDH CHST9 SLC22A25 AGXT

Column: mmc2.xlsx-Supplementary_Table_9-Unnamed_5
Caption: Supplementary data 2
Genes (193): SELENBP1 ACAT1 ACSM2B SULT2A1 MPP4 PEBP1 FLT3 LCN6 CAT ANKRD30B LEAP2 SLC17A8 RCAN1 SPATA31A5 KLF2 PROC SLC2A2 ACY1 NDRG2 SOCS2 MTARC2 DPYS CYP2F1 PEX11G CBFA2T3 F13B RTP3 MGMT GAL3ST3 TNFRSF11B CYP2C9 ECI2 AGXT2 CYB5A DDT DDTL C1R FAM194C N4BP2L1 ACSM3 OOSP2 TPD52L1 LCAT CDO1 ESR1 ACKR5 ACOT12 IFNB1 TTC36 GABRA4 ACBD4 DMGDH MACROD1 ITIH1 LDHD GRHPR HAO1 SPRYD4 IVD CIDEB CD69 ADI1 SLC27A5 OR13C8 MYH2 CRYL1 ANGPTL3 RND1 FOXO1 RDH16 A1BG APOC4 GCDH HAGH RBM46 CFHR4 DNASE1L3 LIPC DHRS1 CYP8B1 GABRB1 SEMA6A EPHX2 KLKB1 ASGR1 GADD45G CIMIP6 NAT2 PDE2A GABARAPL1 ACADVL ACSM2A TPRG1 COMT MMP20 FOXR1 PAH PRSS37 SLC6A13 RGL1 MYO1B MSRA MAT1A CSRP3 CTTNBP2 FBP1 CES5A HOGA1 MCEE ZNF385B MTHFD1 FERMT2 CHP1 MAOB PIPOX PECR CREG2 PTPRB GNA14 PCCB ACADSB ADH4 PSMA8 FMN2 FAS RNASE4 LHPP ADAM18 HLF FAT2 FGG SLCO2B1 CYP27A1 SLCO1B1 CFC1B SELP GLYAT CFHR2 ADH6 MPDZ VSIG4 QRFPR OR7A5 EPB41L4B CYP2D6 GOT2 MASP2 GFRA1 PROZ PGM1 TMEM220 RGN DCAF8L1 ENG CLEC4F CA3 SLC6A16 ST3GAL6 HMGCS2 BAAT ECHS1 HSD17B6 ALAS1 CUX2 FMO3 GABRB2 DAW1 TREML4 GSTZ1 SPATA31A3 QDPR CYP3A7 FAM180A HIBADH C14orf39 SLCO1B3 SEC14L2 COBLL1 BHMT2 APOH SLC1A2 OTC SORD CFHR1 CLYBL ABCA9 AOX1 CYB5D2 ALDH8A1 TEK CFHR3 TUT7 ETFRF1

Column: mmc2.xlsx-Supplementary_Table_9-Unnamed_6
Caption: Supplementary data 2
Genes (194): IVD CBFA2T3 BAAT ZNF385B PAH CYP27A1 GNA14 CYB5A DMGDH MCEE SLCO2B1 SLCO1B3 FAM180A C1R LHPP RBM46 PDE2A MASP2 CREG2 ADH6 ANGPTL3 PECR ACSM2B RNASE4 COBLL1 ENG AOX1 SPATA31A5 CFHR4 PROC MSRA CA3 MAT1A CYP2F1 EPB41L4B FAS QRFPR GAL3ST3 ACSM3 PCCB CFHR2 FBP1 OR13C8 RCAN1 HIBADH MACROD1 GFRA1 FMN2 SULT2A1 PEX11G MPDZ MMP20 OTC LCN6 AGXT2 CES5A ACBD4 SPATA31A3 ANKRD30B CFHR1 PIPOX RDH16 SLC27A5 BHMT2 CLEC4F N4BP2L1 OR7A5 SELENBP1 PRSS37 ABCA9 CYP2D6 RGL1 NDRG2 ACKR5 HMGCS2 MTARC2 SLC6A13 DPYS FGG PEBP1 CIDEB TPD52L1 RTP3 SEC14L2 ACY1 TTC36 MYH2 HLF ETFRF1 SOCS2 ECHS1 LIPC FOXR1 SPRYD4 ITIH1 TREML4 ALDH8A1 MAOB MPP4 ACADSB LCAT OOSP2 DDT MYO1B GABRB1 SLC17A8 CLYBL SORD HAGH CYP8B1 RGN ADAM18 GRHPR QDPR CYB5D2 MGMT VSIG4 FAM194C RND1 HOGA1 C14orf39 LEAP2 LDHD ASGR1 ESR1 EPHX2 GLYAT HAO1 IFNB1 ECI2 TEK SEMA6A TPRG1 DAW1 GOT2 CYP2C9 GSTZ1 CDO1 FOXO1 FERMT2 DDTL ST3GAL6 ACOT12 FMO3 CYP3A7 SLCO1B1 ACSM2A A1BG ACAT1 PSMA8 SLC2A2 FLT3 DNASE1L3 CHP1 TUT7 CSRP3 PGM1 CFHR3 CIMIP6 COMT NAT2 GCDH CFC1B UGT1A5 KLKB1 PTPRB HSD17B6 DHRS1 ADI1 CUX2 CRYL1 SELP APOC4 GABRB2 TNFRSF11B ADH4 F13B GABARAPL1 FAT2 APOH CAT TMEM220 ALAS1 CD69 MTHFD1 SLC6A16 DCAF8L1 KLF2 GADD45G SLC1A2 PROZ ACADVL CTTNBP2 GABRA4

Column: mmc2.xlsx-Supplementary_Table_9-Unnamed_7
Caption: Supplementary data 2
Genes (148): PLK4 S100A11 CCDC34 NQO1 TYMS CCNB1 ACOT9 CTSV DBN1 CENPM BAG2 CTHRC1 NCAPH PIGU DTYMK H2AX NUP37 TTF2 UBE2C S100A10 SLC7A11 SKA1 MAPRE1 IGF2BP3 NCAPD2 ELOC TMEM65 B4GALT6 LGALS3 SAE1 OIP5 KIF4A STMN1 UBE2T NEK2 H2AZ1 SPP1 DEPDC1B TMEM185B HELLS RGCC VBP1 RAD21 TMEM106C PLP2 ATP6V1C1 NUDCD1 CDC45 E2F2 LAMB1 SLC35G2 ESPL1 BOP1 KNSTRN INAVA CDCA3 RCC2 RACGAP1 SPON2 NDC80 DUSP9 FAM216A CKLF MID1 FANCI CGREF1 LAPTM4B SNRPB TUFT1 DCAF13 GARS1 ZNF623 CBX1 RNASEH2A ASAP1 MAL2 EME1 CHEK1 ORC6 TXNRD1 UGDH HTATIP2 TROAP GSDME PLPP2 SACK1D SHCBP1 EPDR1 TCEAL9 TUBA1C TKT LRRC42 AKR1B15 ASNS MRGBP CDKN3 TRIM16 MTFR2 SOAT2 MCM5 CENPA CENPW CTSA CD34 WASHC5 CDC25B AURKB RAD54L SLC26A2 PSRC1 HSP90AB1 CDC25C VRK1 ALDOA FABP5 MARCKS SPC25 ASAP2 RNF144A CLIC1 NDRG1 CDT1 CEP55 JPT1 MTHFD1L CKS2 SQSTM1 KIF2C PFKP CDC20 CENPH AGO2 GLA TRIP13 ASF1B YWHAH BZW2 POLR3C KPNA2 CCNB2 BTG3 ZC2HC1A CDK4 DSCC1 EMCN CDCA5 ANXA2 TUBA1B

Column: mmc2.xlsx-Supplementary_Table_9-Unnamed_8
Caption: Supplementary data 2
Genes (147): UBE2C PFKP ALDOA LAMB1 HSP90AB1 FAM216A HTATIP2 CDCA3 KNSTRN IGF2BP3 BOP1 S100A11 CTSV SPON2 TRIP13 PSRC1 CEP55 SPC25 ZNF623 UGDH BZW2 RAD54L GLA FABP5 ANXA2 TTF2 RACGAP1 CENPM RGCC RAD21 CDKN3 NDRG1 VRK1 MTHFD1L DCAF13 ESPL1 RCC2 DBN1 CDK4 SKA1 CDC25C OIP5 CKLF TUFT1 EME1 DEPDC1B STMN1 BTG3 LAPTM4B MRGBP PLPP2 SLC7A11 CDT1 TKT SACK1D CDC45 MID1 WASHC5 ASNS EPDR1 LGALS3 MAPRE1 E2F2 ASF1B S100A10 ATP6V1C1 DUSP9 NCAPD2 MTFR2 CGREF1 TUBA1B AURKB RNASEH2A KPNA2 CDC25B TYMS SAE1 BAG2 SLC35G2 CHEK1 SQSTM1 AKR1B15 CTSA CENPW KIF2C TRIM16 MCM5 ZC2HC1A TMEM106C EMCN DTYMK HELLS CTHRC1 KIF4A TUBA1C TCEAL9 DSCC1 CENPH SOAT2 CDCA5 UBE2T GSDME AGO2 H2AX ORC6 NDC80 ACOT9 CDC20 ASAP1 ELOC MARCKS LRRC42 CCNB1 FANCI PLP2 PLK4 CD34 CKS2 SNRPB NUDCD1 ASAP2 CLIC1 SPP1 TMEM65 NEK2 VBP1 INAVA H2AZ1 CCDC34 CCNB2 POLR3C SHCBP1 SLC26A2 B4GALT6 NQO1 JPT1 YWHAH TMEM185B PIGU CBX1 CENPA TROAP NCAPH MAL2 NUP37 RNF144A TXNRD1
